Gene lists read by software from the paper's tables and supplementary files (Rummagene). Names were converted to human gene symbols, whatever the organism studied; row order is not kept.

Genes (24): ATP7B, CCDC183, COL15A1, CTSG, DDX60, DNAH9, EFHD1, EXOSC2, FBN3, GTF2IRD1, KCNQ4, NIBAN3, NTRK2, OPA1, OR4M1, PPP2R5C, RNF31, RPL36, SERPINB2, SERPINB3, SPEM2, TNFRSF14, VWDE, ZDHHC11
Column: srep22851.nxml--gene
Caption: variants were found in 25 genes, and all of them are expressed in brain (**Table 1**)  The 26 de novo single-nucleotide variants found in the trios exome sequencing dataTNFRSF14KCNQ4EFHD1OPA1DDX60ZDHHC11VWDEGTF2IRD1NTRK2COL15A1EXOSC2KIAA1984ATP7BOR4M1RNF31CTSGPPP2R5CNGRN (dist:3026) DQ582071 (dist:18035)C17orf74DNAH9SERPINB3SERPINB2RPL36FBN3FAM129C

Genes (119): AARSD1, ACSM1, ADGRV1, ALDH3B2, ALKBH1, APOBEC2, ARHGAP31, ATG7, ATP2A3, ATPSCKMT, BEST1, BOC, CARMIL1, CCDC68, CCSER1, CD244, CFAP65, CLDN14, CNGB3, COL9A1, CR2, CTIF, CYP19A1, CYP2B6, DCST1, DNAH17, DNAH3, DOCK5, DRAXIN, DUOX2, DYRK4, EBF2, EFHB, EHD2, EIF4A1, ELSPBP1, EME1, EPG5, EPHB6, EXTL1, FAM161B, FAM181A, FAM184B, FGGY, FHAD1, GATC, GIMAP6, GRHPR, GRIN3A, HCRTR1, HDAC2, HEATR1, HSH2D, IFT140, IGFN1, IGSF10, IL17RC, IL4R, ILDR1, ITGA3, JMJD4, KIAA1614, LGALS2, LGR4, LMNTD1, LRTM1, MATCAP1, MATK, MCAM, MEGF6, MEGF9, MINDY4, MLH3, MUC6, NEURL4, NFIC, NOS3, NOSTRIN, OAS3, OR1D2, OR8K3, OSBPL5, P3H1, PAOX, PCDHAC1, PGLYRP3, PLA2G4C, PLCE1, POFUT1, PPP6R3, PRKCG, PRLHR, PSD4, PSMD9, PTPRE, RGS12, RNF150, RPL3L, RUFY4, SDK1, SELP, SEMA4A, SMC1B, SUSD2, SVEP1, TET3, THSD4, TMEM232, TMEM92, TMPRSS7, TRIML2, TSPEAR, TULP3, UNC93A, UPK2, UQCRC2, ZNF683, ZSWIM4, ZXDC
Column: srep22851-s3.xls-Sheet1-Gene
Caption: Supplementary Table 3

Genes (131): ABCC12, ACIN1, ACOXL, ADORA3, AMPD3, ANKRD42, AOAH, APEX1, APOC3, ARL11, ASB6, BOLL, C1QTNF8, C3orf49, CCDC15, CD109, CD1A, CD244, CFAP100, CIMIP4, CLCA2, CLDN23, COL28A1, COL6A6, COQ6, CYFIP2, DDX10, DEDD, DLEC1, DNAAF2, DNHD1, DOCK2, EBLN2, ECT2L, ENPEP, EPX, ERG, ETV3L, F11, FBXO40, FXYD7, GPATCH2L, GPHA2, GPR32, GSG1, GSTA5, GTPBP8, GZMM, H3C1, HACL2, HAVCR1, HHLA1, HOXD12, KCNN4, KIAA1755, KRT20, KRTAP27-1, LILRB2, LIN37, LTK, MAB21L3, MATN4, ME1, MIB2, MIIP, MRNIP, MSR1, MUC17, MYH15, MYOZ3, NLRP8, NPSR1, NRIP2, OBSL1, OR1N1, OR2L13, OR2T1, P2RX5, PER2, PGAM2, PIKFYVE, PLAT, PLCD1, PLCXD2, PLEKHB2, POMT1, PSG5, PTPRH, RETSAT, RGS12, RHBDF1, RITA1, SDHAF4, SIAE, SLC10A6, SLC12A8, SLC17A4, SLC67A2, SMYD3, SNCAIP, SPATA31H1, SPEM2, SPINT3, STEAP4, STOX2, SVOPL, TACC2, TAS2R3, TAS2R7, TIMM50, TMEM39B, TMPRSS7, TNS2, TPSG1, TREM2, TRIM22, TRMO, TRPM2, TSNARE1, TSNAXIP1, UBQLNL, UGT1A10, UGT2B11, USP29, VPS39, VWA5B1, VWDE, WDR27, ZAN, ZNF563, ZNF763
Column: srep22851-s2.xls-Sheet1-Gene
Caption: Supplementary Table 2

Paper: PMC4780010
